Paper: PMC6839265
Gene lists read by software from the paper's tables and supplementary files (Rummagene). Names were converted to human gene symbols, whatever the organism studied; row order is not kept.

Column: 12864_2019_6185_MOESM2_ESM.xlsx-Sheet1-Unnamed_8
Caption: Of the 516 overexpressed genes, 475 were intracellular or localized in the plasma membrane (1.**2**)  Additional file 2. Integrative analysis of overexpressed gene in the liver of laying hens
Genes (479): ABHD2 TTPA MOCOS GLRX NR1D2 SLC25A33 EBAG9 CCPG1 SPON2 ABHD4 TMEM41B TBC1D1 RPS11 SEC22C PTPRU PTGR1 NSMF MFGE8 LRRC26 GLCCI1 EDF1 MTF2 BCL2L14 ACTR1A GHR ADA PRLR PCSK6 SEC61A1 PTDSS1 FANCL GCNT2 MARCHF8 SLC9A8 SMIM14 LMAN1 ZC3H15 RALGPS1 ANAPC7 RBPJ SLC12A7 SEC16A PAQR7 ELOVL1 STRBP MCFD2 HAO2 ANKRD28 ACADL BACH2 SLC7A2 RABEP1 PARP4 MYO1B UFL1 TSLIG1 SLC6A2 ARSD DCTD NDFIP2 MTHFD2 TRAM1 GINM1 MYDGF DECR1 KLF3 TCF7L2 YTHDC2 TEF SPCS3 HSP90B1 IFNLR1 RASSF3 ARFGAP3 ELAPOR2 DDO TM4SF1 CPQ RNF170 SNAPC5 NEDD9 BTF3L4 ITPRID2 CDC27 CC2D2A DESI1 CMPK1 PLPPR5 HMOX2 COPE N4BP2L1 USP3 IFRD1 CLCC1 DERL1 TRANK1 LAMP2 PINX1 SEPSECS TOR3A RTN4 TARS1 PLA2G12A GOLGA2 ST3GAL3 PGRMC2 ICA1 FAM114A1 PPID OVCH1 ANKRA2 SAMHD1 HSPA13 ERP29 HADHB PTGFR MTMR7 RAD21 IARS1 MEIS1 GSTCD HACE1 ASB5 FGGY SCAMP1 PDCD6IP RSRC1 SLC5A3 SEL1L EXOC5 RNF175 USP4 BST1 THUMPD2 MAP1LC3B AP3M2 PYCR1 OTUD3 SPOPL NRAP TCN2 SLC35F5 PHF20L1 NRG2 SELENOS GPC4 ZC2HC1A NET1 APOO VMP1 PCNT PNPLA3 BCAP29 ANK3 MMRN1 ZDHHC6 PISD RAI2 CSDE1 SMC2 OSGIN1 ARID5B ADAMTS5 RNF4 RIC3 WWC2 FADS6 DIPK1A PAPLN NDRG1 ATP6V1D SURF4 HERPUD1 RRM2 CGNL1 CNOT6 PLXNB2 NCEH1 LMBRD2 PECR GDE1 IDUA SIK1 SECISBP2L UVRAG ATF4 IMMP2L COPB1 MIA2 ARHGAP11A MBOAT2 STKLD1 CHST6 ERLEC1 TOMM20 TXNDC11 CYB5A CYB5D2 SOX7 YIPF5 THNSL1 RPF1 CREBL2 DNAL4 PID1 ATP6V1E1 POLK ANKRD22 EAF2 DHRS12 MORC4 TMED2 SDC2 GDPD5 KDSR SRP72 AKAP9 PTPN3 EHBP1 DERL2 EIF2A APOB CHKA MSRB3 SSX2IP HNMT LARP4B EEF1A2 ALG12 PLOD2 WDFY3 EDNRA POC1A ABHD6 SGCG ZFYVE28 AP1S3 CWC22 PKIA AGA DERL3 MTPN RAMP2 SQLE HSDL2 BECN1 PEX11A PDE11A RNH1 EIF3M HDAC3 KIAA1958 SLC41A3 CLTA RNF128 STK25 FAM13A USP40 EIF2AK3 NIPAL3 HSPA5 DENND6A DPH5 DNAJC3 YES1 OSTC TEX2 IGSF21 BMP7 ENPEP CPT2 MCF2L FLNB FBXO8 VSNL1 NPTXR NXT2 ATP2B2 GREB1L MTDH STEAP3 VKORC1L1 PPFIBP1 ANO1 ANAPC16 ACSM3 EXTL2 CLCN5 AQP9 FNIP2 RCAN3 RGS3 UHRF2 RIMBP2 IP6K2 PLK2 TMEM41A PER3 IMPA2 MTHFR MAPK9 TMEM62 SPINK4 TSTD1 AP3S1 EPB41L4B RHEB PARP16 STMN1 AGTRAP PLA2G4B OAZ2 NID1 PPP1R9B TTC3 BNIP3L ZP1 FAM76A MLEC PCGF3 MYO1C LPAR1 ARL8A TLCD4 KIDINS220 DIP2C TSPAN1 EIF3H GPC5 RBM3 GJA1 CERT1 GC MBD3 ARSL OMA1 SRP14 ATP13A3 HS6ST1 DNAJB9 LRRC8D ARF1 FICD STON2 AIG1 TM4SF18 PCTP TMC5 EPG5 NCOA7 RRBP1 TRIM24 SAMSN1 SZRD1 TMEM248 LYSMD3 GMPS SCP2 LRRC59 MCUB TBX22 COA5 FABP3 DNAJC25 RAD23B ARHGEF28 ASNS EDEM1 SLC25A20 ALDH18A1 EEF1D FAR1 SPPL2A CP NUBPL RXRG HSDL1 PHF6 SAR1B WFDC8 ANGPTL3 VAPA UPRT OSBPL3 SNX5 PARK7 GNG10 SH3D19 FRK SPATS2L CLDND1 CDK1 NOXO1 DBI ANAPC5 FHIP2A ELOVL2 MAN1B1 PTS TOP1MT SLC22A16 AP1AR DST THBS2 KIAA0930 PPP2R5C CYB5R2 RHOA DRAXIN OTC SDF2L1 BTBD1 SUCO LAPTM4A CCND1 SLC26A9 ZFAND2A EPN2 PHOSPHO1 FRRS1 ARMC7 RAC1 SLC31A1 CDC123 ABCB5 RILPL2 CLINT1 CREB3L2 INPP5K MYOC SUSD3 SLC44A3 CDK6 GPAM SCTR NAALADL2 HNRNPA3 B3GNT2 MARK1 PHLDB2 CEP70 ARFGEF2 FGFRL1 ZYG11B FGF23 NRIP1 RNF141 CHIC1 JAK2 RRM2B NMRK1 DIO2 CHCHD4 DCBLD2 TC2N GCNT4 RHOU ACSBG2 ATP2A2 SLC25A47 SNX4 FBLN1 ACO1 TTC29 RANBP17 HOOK1 SPATA1 PDS5A SORCS2 CUL2 GATA6 CAT TMEM97 PALMD BRD10 THAP5 CPNE8 ARGLU1 LZIC

Column: 12864_2019_6185_MOESM1_ESM.xlsx-Additional_file_1-Unnamed_4
Caption: Using a 20 K chicken oligoarray corresponding to **1**  Additional file 1. Gene annotation of published data [11] based on current chicken genome databases (GRCg6a (GCA_000002315.5) assembly, submitted by the Genome Reference Consortium on April 2018)
Genes (486): BTBD1 GC ACSBG2 STON2 STRBP GPAM TMEM248 GDPD5 TTC29 PPP2R5C DERL2 GDE1 ATP6V1D SH3D19 EDNRA DIPK1A NR1D2 TCF7L2 ABHD2 TMEM41A PEX11A PNPLA3 PAPLN EIF2AK3 ALG12 CPQ MYO1C ST3GAL3 YTHDC2 DDO ARID5B BNIP3L MFGE8 MTHFR PTDSS1 ENPEP SEC16A SURF4 CGNL1 CHST6 CMPK1 GLCCI1 PLA2G4B MTPN ADA SPCS3 MCUB TRIM24 ARMC7 ANAPC5 COPB1 USP4 PGRMC2 PXYLP1 HSDL2 TBX22 TBC1D1 HDAC3 CLTA EPB41L4B NDRG1 EIF3M HSPA5 RABEP1 BRD10 FADS6 ZP1 PECR MTMR7 CLINT1 IGSF21 KDSR HERPUD1 FBXO8 PTGFR PHLDB2 PHOSPHO1 AIG1 RPF1 HNMT AP1AR RHOU RNF4 MARCHF8 BECN1 LRRC59 MTDH FAM13A ELAPOR2 PARP4 CLDND1 PALMD TMEM97 HOOK1 PTPN3 BACH2 ARHGEF28 WAPL STMN1 ANAPC16 RNF141 IDUA AP1S3 ARGLU1 CSDE1 LRRC8D TCN2 ATP13A3 AP3M2 RNF170 CPNE8 EPN2 EXTL2 ANKRD22 EEF1A2 EVC2 TARS1 MAP1LC3B GPC4 NAALADL2 KIDINS220 NCOA7 DRAXIN HACE1 CHCHD4 GJA1 RAC1 DST MCF2L CREB3L2 PRLR SLC9A8 JAK2 OSTC FANCL SLC5A3 RRBP1 CAT TSTD1 PINX1 CNOT6 THNSL1 GLRX MTF2 RASSF3 DNAJC3 DCTD ARFGAP3 ALDH18A1 ARHGAP11B LAMP2 DNAJC25 PLXNB2 GCNT2 PLK2 POC1A UHRF2 RGS3 HADHB SLC22A16 FRRS1 ASB5 FLNB ANAPC7 BMP7 LPAR1 SCTR AQP9 BCAP29 EEF1D APOO CDK6 CDC27 SUCO NDFIP2 TSLIG1 RSRC1 OTUD3 TXNDC11 SNAPC5 SLC6A2 PDS5A SELENOS DNAJB9 NXT2 CP SCP2 PCGF3 TM4SF1 IFNLR1 SRP14 CLCN5 DERL3 PTGR1 ANGPTL3 PLOD2 CWC22 TTC3 FGFRL1 LRRC26 B3GNT2 COA5 NSMF EXOC5 SEL1L TRAM1 SPATA1 ATF4 CDC123 SLC31A1 ZFYVE28 SLC26A9 SSX2IP RAI2 HAO2 ELOVL1 SLC44A3 SPPL2A ZC2HC1A SLC25A20 SRP72 RBM3 ERLEC1 GHR BCL2L14 LMBRD2 DCBLD2 RXRG NEDD9 KIAA1958 ICA1 NOXO1 PCNT RETREG1 FGF23 MCFD2 PHF6 CLCC1 SDF2L1 GREB1L NMRK1 NRAP CPT2 TC2N GATA6 NCEH1 RNH1 GNG10 TSPAN16 THUMPD2 PHF20L1 ADAMTS5 FICD OAZ2 HNRNPA3 SGCG IP6K2 ABCB5 SORCS2 RNF128 CYB5R2 EIF2A RANBP17 SNX5 HMOX2 NPTXR MOCOS TM4SF18 ATP2A2 ABHD6 TTPA CCPG1 HS6ST1 CCND1 DIO2 LAPTM4A MSRB3 THBS2 TOMM20 ACTR1A SMC2 RAD23B ARSL RHEB GOLGA2 FAM114A1 HSP90B1 YIPF5 ASNS ZFAND2A ASPSCR1 MLEC GINM1 SECISBP2L PPP1R9B PDE11A SEPSECS CC2D2A DENND6A IARS1 UFL1 VMP1 ERP29 SAMSN1 HSDL1 DESI1 ARFGEF2 PARP16 FRK APOB AKAP9 NRG2 ANO1 ATP6V1E1 ARL8A PPID TLCD4 TMEM41B BST1 EPG5 CRELD2 SLC25A47 ARSD GSTCD LYSMD3 FAM76A IMMP2L COPE CHKA NRIP1 SNX4 DECR1 OSBPL3 RALGPS2 TMED2 KIAA0930 WDFY3 CYB5D2 POLK SPATS2L ACSM3 ITPRID2 WFDC8 DBI RAD21 STK25 SEC61A1 FGGY MARK1 MYO1B MTHFD2 MBD3 MMRN1 THAP5 STEAP3 OSGIN1 CUL2 GPC5 NABP1 MYDGF EIF3H MIA2 PPFIBP1 HSPA13 GMPS RAMP2 ANKRD28 DERL1 DIP2C MAN1B1 CHIC1 SQLE PLA2G12A SLC25A33 ZDHHC6 TMEM62 MOCS2 INPP5K GCNT4 DPH5 FABP3 MBOAT2 YES1 OVCH1 SPINK4 EBAG9 VKORC1L1 BTF3L4 PTPRU PID1 IMPA2 USP3 NUBPL ELOVL2 MACO1 RILPL2 SLC12A7 DNAL4 SLC41A3 SDC2 NID1 WWC2 BORCS8 SLC35F5 N4BP2L1 LMAN1L UVRAG LARP4B CDK1 USP40 ANKRA2 PKIA RCAN3 ACO1 RIMBP2 STKLD1 PAQR7 RBPJ VSNL1 EDEM1 TOR3A TRANK1 ZC3H15 UPRT RRM2 AGTRAP SAMHD1 CEP70 PCTP OTC SAR1B SZRD1 SCAMP1 RRM2B NET1 RNF175 CREBL2 LZIC SIK1 MORC4 SMIM14 SPOPL ACADL ANK3 IFRD1 CYB5A KLF3 SLC7A2 VAPA SOX7 AP3S1 PER3 MEIS1 EHBP1 PTS ABHD4 EAF2 SUSD3 RIC3 DHRS12 PDCD6IP OMA1 ARF1 RPS11 EDF1 MYOC FBLN1 FNIP2 PCSK6 MAPK9 PYCR1 RHOA SEC22C CERT1 TMC5 ZYG11A TOP1MT SPON2 FAR1 AGA FHIP2A PARK7 NIPAL3 TEF PLPPR5 PISD
